Source: Rummagene, which extracts columns of genes from supplementary tables. Genes are given as human symbols even where the study used another organism, and not in the table's order.

Genes (274): LONRF3 PIP5K1B RIPK3 LAYN SHC4 CASZ1 WNT6 BMP8A COL25A1 SCTR SLCO5A1 HOXD13 HSF4 LRP2 FOXD2 NTNG2 PDZD2 PLXNA2 HEY1 CBLN1 NELL1 LGR5 JUN CACNA1D OLFML2B CACNA1G SLIT2 KIRREL3 RSPO2 SPON1 PTGER3 ADRB3 DUSP4 POLE ELMOD1 RNF128 ASTN1 GIMAP5 NRG2 COL2A1 PTGDR ESAM CRLF1 HOXB2 FRMD3 NKX6-1 PAX6 COXFA4L2 TBX2 IL7 PTPRU GHR FEZ1 CDH23 BTG2 PAX9 ZEB2 PTGR3 CBX8 ITGA4 HOXB3 GABRA4 F2R ADAMTS18 VDR DLL4 PRKCE SLC1A4 NPY1R TET2 ILDR2 HOXB6 COL24A1 ZMYND15 SOX17 TPPP3 DKK2 PDE4DIP HOXC11 ADRA2A PENK HHEX CBR3 CHRD CYP26B1 EPHB1 FBP1 CH25H COL9A2 TMEM88 EPAS1 CORO6 SHH ADAMTS15 STXBP6 SHOX2 ARHGAP20 FLI1 PROK2 NTN1 MKX LTBP2 LHX2 HOXC8 GNA14 CSMD1 KLF4 INSRR FLRT2 SLC9A2 RGS20 LYSMD2 EN1 PLEC FAM89A FBXO3 EPHB3 CDC50B PIR TMEFF2 CLEC14A PIGZ THBD SLCO2A1 CAMK2N1 MLLT3 WNT11 IKZF3 PTGER2 KCNK12 GALR2 LMX1B PAPPA HOXC4 DCLK2 PODN HOXC5 ALX4 NR4A3 SLC30A4 NAV2 RASSF5 TBX3 ITPKA GDF6 CACNA1E KLHL35 DMRT2 MAPT IRX3 HPSE2 CNRIP1 KCNK2 PRKG1 RTN4RL2 PTGFR POU3F4 NR2F2 PMP22 FBXL8 PXMP2 DOK6 ADCY4 TFAP2E SFRP1 HOXB7 GUCY1A1 HOXD8 MSX1 HLX NFIX HHAT HS3ST3B1 ATOH8 TAL1 KAZALD1 RGS9BP ZBTB16 LRCH2 CNNM1 HOXC6 OSR1 DLX4 ST8SIA2 LRRC71 DKK1 PITX2 METRNL COMP DPF3 MAFB BCL2 PARM1 TSLP SIX2 CLSTN2 SLC6A3 TCEA3 FBLN7 FUT4 KCNQ3 TBX5 PAX3 NCAM1 HHIP VAX2 PPM1E DACH1 ASCL2 DLX3 KCNC2 EN2 PITX1 NPR3 PTGER4 GRM7 SIX1 NPNT ESPN PKNOX2 BHLHE41 ONECUT2 KCNH1 ATF3 MSC SLC6A1 GPM6B CNTFR GRID1 NTRK2 CD34 SEMA6D COL27A1 B4GALNT1 REPS2 DDAH1 RGS10 GPR88 FZD2 TTYH1 SYT12 HOXD4 CXCL14 CLCN5 COLEC12 LPL ABTB2 LRATD1 WRAP73 ASTN2 PTHLH UNC5C MAB21L1 TMOD2 PDGFRA KCNMA1 CDKN2C GATA2 RBP4 IRX5 DGKG EFNA1 ZFHX3 HOXD9 KCNAB1 LGALS3 ISL1 DCHS2 MAB21L2 TRIM9 CXCL16 ADAP2 OAF ANKRD27
Column: mmc2.xlsx-Table_S1-GENE
Caption: target genes and genes with histone H3K27me3 modification in Bmi1-deficient BMSCs (Figure 6B and **Table S1**)  Table S1. List of Genes that Drove the Enrichment of Gene Sets that Represent PRC2 Target Genes and Genes with Histone H3K27me3 Modification, Related to Figure 6

Paper: PMC6739622
